Source: Rummagene, which extracts columns of genes from supplementary tables. Genes are given as human symbols even where the study used another organism, and not in the table's order.

Genes (90): ABTB3, AGBL4, AHI1, ANK1, ANKRD30BL, ANKRD55, BAIAP3, BCL11A, CCSER1, CDH18, CELF4, CEP112, CRACD, DAB1, DCX, DNAH14, DSCAM, ELAVL2, FGF12, FOCAD, FRMD3, GABRG3, GAD1, GAD2, GALNTL6, GLRA3, GPR158, GRID2, GRIK3, GRIP1, GRM7, GSE1, HDAC9, HTR2C, IQSEC3, KCNB2, KIAA0825, KIAA1217, KLHL29, LHFPL3, LRCH1, MACROD2, MDGA2, MYT1L, NEK10, NEXMIF, NHS, NRSN1, NSG2, PAK3, PCDH11X, PCDH15, PIP5K1B, PLCB4, PPM1E, RAB3C, RALYL, RASGRF1, RERG, RIMS2, RIPOR2, ROBO2, RPH3A, RUNDC3B, SAMD5, SCG2, SCN1A, SCN2A, SCN7A, SCN9A, SDK2, SEZ6L, SLC35F4, SLC41A2, SLC8A3, SNRPN, SNTG1, SRRM3, STAT4, SYT1, TMEM196, TMTC1, TRANK1, TRMT9B, UNC5D, VAT1L, VSNL1, XKR6, ZNF385D, ZNF804A
Column: 41421_2022_506_MOESM3_ESM.xlsx-Human_signature_genes-Unnamed_18
Caption: cell types in the human, macaque, and mouse amygdala, respectively (Fig. 1e–g; Supplementary Fig. **S2**)  Supplementary Table S2

Genes (99): ABTB3, ADARB2, ADRA1B, ARL4C, ARNT2, ASIC2, BBS9, C8orf34, CALB2, CCDC85A, CCK, CCNH, CCSER1, CDH10, CHRM3, CLVS1, CNR1, CNTN4, CNTNAP2, CRACD, CSMD1, DAB1, DSCAM, ENTPD3, EPHA7, ERBB4, FGF14, FRMD4A, FRMPD4, FSTL5, GABRA1, GABRB2, GAD1, GALNT13, GALNT17, GALNTL6, GRID2, GRIK2, GRIN2B, GRIP1, GRM7, IGF1, INPP4B, KAZN, KCNC2, KCNH7, KCNIP1, KCNJ3, KCNT2, KIAA1549L, L3MBTL4, LAMA3, LARGE1, LINGO2, LRFN2, LYPD6B, MTUS2, MYRIP, MYT1L, NBEA, NETO2, NHS, NR3C2, NRXN1, NRXN3, OPCML, OXR1, PAK3, PARM1, PCSK2, PDE3A, PDZRN3, PLD5, PROX1, RGS12, RIPOR2, ROBO2, SCG2, SDK1, SETBP1, SHISA6, SLC24A3, SLC2A13, SLC44A5, SMARCA2, SNTG1, SORCS3, SRRM4, ST8SIA5, SYNPR, SYT16, TCF4, THRB, THSD7A, THSD7B, VIP, VWC2, VWC2L, ZNF804A
Column: 41421_2022_506_MOESM3_ESM.xlsx-Human_signature_genes-Unnamed_19
Caption: cell types in the human, macaque, and mouse amygdala, respectively (Fig. 1e–g; Supplementary Fig. **S2**)  Supplementary Table S2

Genes (97): AGAP1, APBB2, ARAP2, ARHGAP21, ATP8A1, BCAS1, C10orf90, CLASP2, CLMN, COL4A5, CREB5, CST3, CTNNA3, DAAM2, DIP2B, DLG1, DNAJC6, DNM3, DOCK10, DOCK5, DPYD, EDIL3, ELMO1, ENPP2, ERBIN, EXOC6B, FAM107B, FMNL2, FRMD4B, FRMD5, FRYL, FTH1, FTL, FUT8, GAB1, GPM6B, HIPK2, IL1RAPL1, KCNH8, KLHL32, LPAR1, LPGAT1, MAN2A1, MAP4K4, MAP7, MARCHF1, MBP, MOBP, MOG, MT3, NCKAP5, PALM2AKAP2, PCDH9, PCSK6, PDE1C, PDE4B, PDE8A, PHLPP1, PICALM, PIP4K2A, PLCL1, PLD1, PLEKHH1, PLP1, POLR2F, PPP2R2B, PRUNE2, PXK, QKI, RNF220, SEPTIN7, SH3GL3, SHROOM4, SHTN1, SIK3, SLAIN1, SLC24A2, SLC44A1, SLCO1A2, SLCO3A1, SORT1, SPOCK1, SPOCK3, ST18, TCF12, TF, TMEM144, TMEM165, TMTC2, TRIM2, TTLL7, UGT8, UNC5C, ZBTB20, ZEB2, ZNF536, ZNF638
Column: 41421_2022_506_MOESM3_ESM.xlsx-Human_signature_genes-Unnamed_20
Caption: cell types in the human, macaque, and mouse amygdala, respectively (Fig. 1e–g; Supplementary Fig. **S2**)  Supplementary Table S2

Genes (94): ADAM23, ADCY5, ANO3, ARHGAP6, CACNA1C, CALCRL, CALN1, CAMK4, CCDC88C, CLVS2, CRACDL, DAPK1, DCC, DCDC2C, DCLK1, DGKH, DGKI, DOK6, EPB41, EPHB1, FAT3, FGF14, FOXP1, FRAS1, FRMPD4, GABRB3, GAD2, GNAL, GPR155, GPR158, GRIA3, GRID2, GRM7, GRM8, GUCY1A1, GUCY1A2, HS3ST4, HTR2C, ITPR1, JAKMIP1, KLHL29, LDB2, LHFPL3, LPL, LRRC7, MACROD2, ME3, MEIS2, MRAP2, NDST3, NECAB1, NETO1, NRG1, OSBPL8, PCDH11X, PDE10A, PDE7B, PENK, PHACTR1, PPP3CA, PTPRM, RALYL, RARB, RBFOX1, RERG, RGS9, RIC8B, RIMS2, ROBO1, RYR2, RYR3, SEMA5A, SGCZ, SHISA9, SIPA1L1, SLC24A4, SLC2A13, SNTG1, SORCS1, SSBP2, STRIP2, STXBP5L, SV2C, SYNPR, TANC2, TENM1, TIAM1, TMEM178B, UNC5D, USP25, VAT1L, WSCD2, XKR6, ZNF804A
Column: 41421_2022_506_MOESM3_ESM.xlsx-Human_signature_genes-Unnamed_21
Caption: cell types in the human, macaque, and mouse amygdala, respectively (Fig. 1e–g; Supplementary Fig. **S2**)  Supplementary Table S2

Genes (94): ABLIM1, ACACB, ACOT11, ACSS3, ADCY2, ADGRA3, ADGRV1, AHCYL1, ALDH1L1, AQP4, ARHGEF26, ARHGEF4, ASPH, ATP1A2, BCL6, BMP2K, BMPR1B, CDHR3, CFAP47, CRB1, CSGALNACT1, CTNNA2, DAAM1, DCLK2, DOCK7, DPP10, DPYSL3, DTNA, EFEMP1, ENTREP1, FKBP5, FMN2, FRMPD2, FYN, GFAP, GLIS3, GPM6A, GPR75-ASB3, GRAMD2B, HIF3A, ITPKB, ITPR2, KCNN3, LIFR, LRIG1, MACF1, MAML2, MAPK10, MAPK4, MSI2, NAV2, NEBL, NFIA, NPAS3, NPL, NRG3, NTRK2, PARD3, PARD3B, PDE4DIP, PITPNC1, PLCE1, PLEKHA5, PRKCA, PRKG1, PTPRZ1, RANBP3L, RFX3, RFX4, RNF19A, RORA, RYR3, SASH1, SERPINI2, SLC14A1, SLC1A3, SLC7A11, SORBS1, SOX5, SOX6, SPARCL1, STK33, STON2, TBL1XR1, TCF7L2, TNIK, TRPS1, UTRN, WDR49, WWC1, WWOX, YAP1, ZFP36L1, ZHX3
Column: 41421_2022_506_MOESM3_ESM.xlsx-Human_signature_genes-Unnamed_22
Caption: cell types in the human, macaque, and mouse amygdala, respectively (Fig. 1e–g; Supplementary Fig. **S2**)  Supplementary Table S2

Genes (92): ADAMTS16, AMPH, ARHGEF28, ASIC2, ATP8A2, BACE2, C8orf34, CACNA1E, CADPS, CALN1, CBLN2, CCBE1, CDH12, CDH13, CDH18, CELF2, CLSTN2, CNR1, DGKG, DNAH14, DSCAM, EFNA5, ENTREP2, FOCAD, FREM1, FRMD4A, FRY, GABRA5, GABRB3, GDA, GHR, GRIA1, GRID2, GRIK3, GRIN3A, GUCY1A2, HS3ST4, IGSF21, IL12RB2, IQCJ-SCHIP1, ITPR1, KCNT2, KCTD16, KHDRBS2, KHDRBS3, KIAA1549L, LARGE1, LRRTM4, MCTP1, MLIP, MMP16, MPPED1, MYRIP, NAV3, NELL2, NOS1AP, OPCML, OXR1, PCDH11X, PCSK5, PDZRN4, PLXNA4, PPP4R4, PRKAG2, PRKAR2B, PRKCB, PTPRR, PTPRT, RAB27B, RALYL, ROBO2, RUNX1T1, RXFP1, SATB2, SH3GL2, SHISA9, SLC26A4, SLC35F3, SLC4A10, SLIT1, SLIT3, SNED1, SNTG2, SRRM4, SV2B, SYT1, SYTL2, TENM3, TMEM108, XYLT1, ZNF385B, ZNF804B
Column: 41421_2022_506_MOESM3_ESM.xlsx-Human_signature_genes-Unnamed_23
Caption: cell types in the human, macaque, and mouse amygdala, respectively (Fig. 1e–g; Supplementary Fig. **S2**)  Supplementary Table S2

Genes (88): ADAM23, ADAMTS19, ADCY5, ADK, ANO3, ATP2B1, CACNA2D3, CAMK4, CCDC88C, CIT, COCH, DACH1, DAPK1, DCC, DGKB, DGKH, DGKI, DIAPH2, ENTPD3, EPB41, EPHA7, EPHB1, FAT3, FOXP1, GAD2, GNAL, GNG7, GPR149, GPR155, GRM8, GUCY1A2, GULP1, HTR2C, HTR4, INPP5A, ITPR1, JAKMIP1, KCND2, KCNQ5, LARGE1, LDB2, LDLRAD4, LHFPL3, LRRC7, MACROD2, MAPK4, MCTP1, MME, MYO3A, NDST3, NGEF, NUCLEOLIN, ONECUT2, OSBPL8, PCP4, PDE10A, PDE1B, PDE7B, PDZD2, PHACTR1, PLEKHA5, PPP3CA, PRB2, PRKCB, PRKCH, PTPN5, RALYL, RARB, RBM20, RERG, RGS9, RIC8B, RYR2, RYR3, SIPA1L1, SLC35F3, SLC9A7, SNTG1, SORCS1, STRIP2, STXBP5L, SV2C, TANC2, TUSC3, WIPF3, XKR6, YPEL1, ZMAT4
Column: 41421_2022_506_MOESM3_ESM.xlsx-Human_signature_genes-Unnamed_24
Caption: cell types in the human, macaque, and mouse amygdala, respectively (Fig. 1e–g; Supplementary Fig. **S2**)  Supplementary Table S2

Genes (91): ACVR2A, AFF2, AGBL4, AHI1, ANKRD30BL, ARPP21, ASXL3, BAIAP3, BASP1, BRINP3, CA10, CACNA2D1, CCDC85A, CCSER1, CEP112, CHST8, CLMP, CNGB1, CRACD, CSMD2, DAB1, DCLK1, DNAH14, DOK6, DPY19L1, DSCAM, EPHA5, ERC1, FAT3, FOCAD, FRMD3, FRMD4A, GABRG3, GAP43, GAS2, GLRA2, GLRA3, GRID2, GRIK2, GRM7, HIVEP3, HMGCLL1, KCND2, KCNH7, KCNJ3, KCNJ6, KHDRBS2, KIF26B, KLF12, LHFPL3, LINGO2, LRFN5, MACROD2, MAP2, MGAT4C, MYT1L, NALF1, NEGR1, NHS, NMNAT2, NOL4, NRG1, NRP2, NRXN1, PAK3, PAM, PLCB4, PPM1E, PTPRN2, RALYL, RERG, RIMS2, ROBO1, SCN2A, SCN3A, SCN9A, SEZ6L, SGCZ, SLC17A6, SLIT2, SMYD3, SNRPN, SNTG1, SPHKAP, STMN2, TMEM163, TMEM196, TRMT9B, UNC5D, VAT1L, ZNF804A
Column: 41421_2022_506_MOESM3_ESM.xlsx-Human_signature_genes-Unnamed_25
Caption: cell types in the human, macaque, and mouse amygdala, respectively (Fig. 1e–g; Supplementary Fig. **S2**)  Supplementary Table S2

Genes (96): ADAMTS19, ADAMTSL1, AFF2, AFF3, ARPP21, ASIC2, ATP10A, ATP8B1, BMAL2, CACNA1E, CACNB4, CADPS, CADPS2, CBLN2, CDH10, CDH12, CELF2, CHRM2, CHRM3, CNTN4, CNTN6, CPNE4, CRTAC1, CUX1, CUX2, DCLK1, DGKI, DLGAP2, DSCAM, EEIG2, EFR3A, EPHA5, ERC2, FMN1, FRMD4A, GABRA5, GABRB3, GABRG3, GALNT14, GALNTL6, GNB4, GNG2, GRIA4, GSG1L, HOMER1, HS3ST4, IGSF21, INPP4B, IQCJ-SCHIP1, KALRN, KCNIP4, KCTD16, KHDRBS2, LMO3, LMO4, LRFN2, MAGI3, MCHR2, MMP16, MTUS2, NAV3, NBEA, NIN, NR2F1, NR4A2, NTNG2, NWD2, PDE1A, PDZRN4, PLEKHA5, POLR3H, RASGRP1, RGS12, RIMS2, RXFP1, SAMD5, SATB2, SETBP1, SH3GL2, SIDT1, SLC26A4, SLC4A10, SORBS2, SORCS3, ST8SIA5, STT3B, SYNPR, SYT1, TESPA1, TMEM132D, TMEM163, TRHDE, TTN, ZNF385B, ZNF804A, ZNF804B
Column: 41421_2022_506_MOESM3_ESM.xlsx-Human_signature_genes-Unnamed_26
Caption: cell types in the human, macaque, and mouse amygdala, respectively (Fig. 1e–g; Supplementary Fig. **S2**)  Supplementary Table S2

Genes (97): ABCC4, ABR, ADAM28, AFF1, AKAP13, ANKRD44, AOAH, APBB1IP, ARHGAP15, ARHGAP22, ARHGAP24, ATF6, ATP8B4, BLNK, BMP2K, BNC2, CCND3, CD86, CHST11, CPED1, CSF1R, CSF3R, CSGALNACT1, CYFIP1, DENND3, DISC1, DOCK2, DOCK4, DOCK8, ELMO1, ENTPD1, EPB41L2, ETV6, FAM149A, FGD4, FKBP5, FLI1, FOXN3, FOXP2, FRMD4A, FYB1, GALNT2, HS3ST4, IL6ST, INPP5D, IRAK3, ITPR2, LDLRAD4, LHFPL2, LRMDA, LYN, MAML2, MAML3, MED13L, MEF2A, MEF2C, MERTK, MRC1, MSR1, NHSL1, PALD1, PDE3B, PELI1, PICALM, PIK3R5, PLXDC2, PREX1, PTPRC, RAPGEF1, RASGEF1C, RBM47, RCSD1, RHBDF2, RIN3, RUNX1, RUNX2, SEC14L1, SFMBT2, SLC1A3, SLC25A37, SLC9A9, SLCO2B1, SMAP2, SORL1, SP100, SRGAP2, SRGAP2B, SSH2, ST6GAL1, ST6GALNAC3, SYK, TBC1D22A, TBXAS1, TGFBR2, TLR2, WDFY4, ZFHX3
Column: 41421_2022_506_MOESM3_ESM.xlsx-Human_signature_genes-Unnamed_27
Caption: cell types in the human, macaque, and mouse amygdala, respectively (Fig. 1e–g; Supplementary Fig. **S2**)  Supplementary Table S2

Genes (95): ABCA1, ABLIM1, ACSS3, ADCY2, ADGRA3, ADGRV1, AHCYL1, ALDH1L1, ANGPTL4, APC, AQP4, ARHGEF26, ASPH, ATP1A2, BCL2, BCL6, BMPR1A, BMPR1B, CACHD1, CADM1, CARMIL1, CDHR3, CLU, CNN3, CNTNAP3B, CSGALNACT1, CTNNA2, DPP10, DPYSL2, DST, DTNA, EFEMP1, EGLN3, ENTREP1, ETV6, F3, FGF2, FMN2, FNBP1, FYN, GLI3, GLIS3, GLUL, GNA14, GPC5, GPM6A, HIF3A, IRAG1, ITPKB, LRIG1, LSAMP, MACF1, MAML2, MAP3K5, MAPK4, MARCHF3, MED12L, MFHAS1, MGAT4C, MGST1, MKLN1, MSI2, NEO1, NFIA, NPAS3, NRG3, OPHN1, PARD3, PARD3B, PITPNC1, PLSCR4, PREX2, PRKCA, PRKG1, PTPRZ1, RFX4, RGS20, RORA, RYR3, SAMD4A, SLC1A2, SLC1A3, SLC4A4, SORBS1, SOX5, SPARCL1, STON2, TCF7L2, TMEM164, TNIK, TPD52L1, TPST1, WLS, YAP1, YBX3
Column: 41421_2022_506_MOESM3_ESM.xlsx-Human_signature_genes-Unnamed_28
Caption: cell types in the human, macaque, and mouse amygdala, respectively (Fig. 1e–g; Supplementary Fig. **S2**)  Supplementary Table S2

Genes (89): ANO3, ATRNL1, BICC1, CA10, CABP1, CACNA1C, CADPS, CAMK1D, CAMK2A, CAMK4, CDH22, CDH9, CELF2, CEMIP2, CHN1, CLSTN2, CNKSR2, CNTN3, CNTN5, COL19A1, COL26A1, CRACDL, CSMD1, DCLK1, DLGAP2, DMD, DNAH6, ENC1, EPB41L4B, EPHA4, EPHA5, ERC2, FSTL4, GABBR2, GABRB2, GABRG2, GALNTL6, GNAL, GRIA2, GRIN2A, GRM1, GULP1, HTR2A, IQCJ-SCHIP1, IRAG2, KALRN, KCNH7, KCNIP4, KCNK1, KCTD16, LDB2, LINGO2, LRRK1, MICAL2, MPP7, MRTFB, NCALD, NELL1, NELL2, NWD2, OLFM3, PDE4D, PDZD2, PHACTR1, PPFIA4, PPP1R1C, PTH2R, PTPRD, R3HDM1, RALYL, RBFOX3, RGS6, RGS7, RSPO2, RYR2, SGCD, SH3GL2, SLC35F3, SLC38A11, SNAP25, ST6GALNAC5, SV2B, TAFA1, TAFA2, TENM4, TRPM3, TSHZ2, UNC13C, ZFPM2
Column: 41421_2022_506_MOESM3_ESM.xlsx-Human_signature_genes-Unnamed_29
Caption: cell types in the human, macaque, and mouse amygdala, respectively (Fig. 1e–g; Supplementary Fig. **S2**)  Supplementary Table S2

Genes (96): ACTB, ACTG1, ADAMTS9, ADIRF, AHCYL1, AHNAK, APOE, AQP4, ARHGAP29, ATP1A2, B2M, BSG, CALM1, CAMK2N1, CKB, CLU, COBLL1, CPE, CST3, EBF1, EEF1A1, EIF1, EPAS1, FAM107A, FLT1, FTH1, FTL, GAPDH, GFAP, GJA1, GLUL, GNAS, GRAMD2B, H3-3B, HSP90AA1, HSP90AB1, IDS, IFITM3, IGFBP7, LHFPL6, MAP1A, MAP1B, MAP4, MSI2, MT-ATP6, MT-CO1, MT-CO2, MT-CO3, MT-CYB, MT-ND1, MT-ND2, MT-ND3, MT-ND4, MT-ND5, MT1X, MT2A, MT3, NDRG2, NUCKS1, PDK4, PEA15, PEBP1, PITPNC1, PTGDS, PTMA, RHOBTB3, RPL13, RPL13A, RPL15, RPL18, RPL28, RPL3, RPLP1, RPS14, RPS15, RPS18, RPS19, SELENOW, SLC1A2, SLC1A3, SLC7A11, SPARC, SPARCL1, SPTBN1, SRP14, STOM, TACC1, TMSB10, TMSB4X, TNS1, TSC22D1, TXNIP, UBC, UTRN, VIM, ZFP36L1
Column: 41421_2022_506_MOESM3_ESM.xlsx-Human_signature_genes-Unnamed_30
Caption: cell types in the human, macaque, and mouse amygdala, respectively (Fig. 1e–g; Supplementary Fig. **S2**)  Supplementary Table S2

Genes (97): ADAM22, ALK, ATP8A2, ATRNL1, CA3, CCBE1, CCSER1, CDK14, CHST9, CNTNAP2, CNTNAP4, COL4A2, CPNE8, CRACD, DAB1, DLGAP1, EPHA3, ERBB4, EXT1, EYA4, FGF13, FGF14, FMN1, FSTL5, GABRB2, GAD1, GAD2, GRIA1, GRIA4, GRIK1, GRIK2, GRIN2A, GRIN3A, GRIP1, ITGA8, KAZN, KCNB2, KCNC2, KCNIP1, KCTD16, KIT, LINGO2, MPPED1, MTUS2, MYO16, NFIB, NHS, NTNG1, NXPH1, NYAP2, OPCML, PAK5, PAM, PDE10A, PDE4D, PDGFD, PDZRN3, PIP5K1B, PKNOX2, PKP2, PLA2R1, PRICKLE2, PTCHD4, PTPRT, RERG, RGS7, RIMBP2, RIMS1, RNF150, RPH3A, SCN1A, SDK1, SEMA6D, SGCZ, SH3RF3, SLC2A13, SLC6A1, SLCO5A1, SMYD3, SORCS1, SV2C, SYT1, TACR1, TENM3, THRB, THSD7A, TMEM132B, TMEM255A, TMTC1, TOX, TOX2, UBASH3B, UNC5D, VWC2, XKR4, ZMAT4, ZNF804B
Column: 41421_2022_506_MOESM3_ESM.xlsx-Human_signature_genes-Unnamed_31
Caption: cell types in the human, macaque, and mouse amygdala, respectively (Fig. 1e–g; Supplementary Fig. **S2**)  Supplementary Table S2

Genes (97): ADARB2, ADRA1A, ANKRD50, ASIC2, ATP1B1, CACNA1B, CCDC85A, CCK, CCSER1, CHL1, CHRM3, CHRNA7, CNR1, CRACD, CXCL14, DAB1, DCX, DGKB, DPP6, DSCAM, ELAVL2, ELAVL4, ENTPD3, FGF14, FNBP1L, FSTL5, GABRA1, GABRB2, GABRG3, GAD1, GAD2, GALNTL6, GAS7, GRID2, GRIK1, GRIK2, GRIP1, HMBOX1, IGF1, IL1RAPL2, INPP4B, KAZN, KCNC2, KCND3, KCNIP1, KCNJ3, KCNQ3, KCNQ5, KCNT2, KIAA1217, KLHL29, LARGE1, LHFPL3, LINGO2, LRRC39, LYPD6B, MYT1L, NHS, NR3C2, NRXN1, NRXN3, PCLO, PDE3A, PDZRN3, PID1, PLCB1, PLCB4, PLCXD3, PLS3, POLR3G, PRR16, RAB3C, RBMS3, RELN, RGS12, RIMS2, RIPOR2, ROBO1, ROBO2, SCN7A, SEZ6L, SH3RF3, SHISA6, SHISA9, SLC2A13, SLCO5A1, SORCS3, SYN2, SYNE1, SYNPR, SYT1, TRMT9B, VSTM2A, VWC2, WLS, WWP1, ZNF385D
Column: 41421_2022_506_MOESM3_ESM.xlsx-Human_signature_genes-Unnamed_32
Caption: cell types in the human, macaque, and mouse amygdala, respectively (Fig. 1e–g; Supplementary Fig. **S2**)  Supplementary Table S2

Genes (84): AGBL1, AGBL4, ARPP21, C8orf34, CABP1, CADPS2, CCBE1, CDH10, CDH8, CELF2, CHN1, CHSY3, CKLF, CLSTN2, COL21A1, COL24A1, CPNE4, DNAH14, ELAVL2, ELAVL4, EML6, ENC1, ENTREP2, EPHA5, ETV1, FAM135B, GALNT9, GDA, GRIA3, GRM8, HCN1, HECW1, HS3ST4, HS6ST3, KALRN, KCNB2, KCNN2, KHDRBS2, KHDRBS3, LARGE1, LDB2, LRRK1, LRRTM4, MCTP1, MLIP, MRTFB, MYRIP, NAV3, NDST3, NELL2, NOS1AP, NWD2, OPCML, OTOGL, OXR1, PEX5L, PGBD5, PHACTR1, PRKAG2, PTPRB, PTPRR, RAB27B, RALYL, ROBO2, RXFP1, SH3GL2, SIDT1, SLC22A10, SLC26A4, SLIT3, SMYD2, SNED1, ST6GALNAC5, STXBP5L, SV2B, TAFA1, THRB, TLL1, TMEM108, TRIM36, UNC13C, VPS13A, XYLT1, ZNF385B
Column: 41421_2022_506_MOESM3_ESM.xlsx-Human_signature_genes-Unnamed_33
Caption: cell types in the human, macaque, and mouse amygdala, respectively (Fig. 1e–g; Supplementary Fig. **S2**)  Supplementary Table S2

Genes (95): ACVR2A, ADAM12, ADAMTSL1, ADCY2, ANKS1B, ANO3, BCL11A, CD82, CDIN1, CELF4, CPNE4, DCLK1, DGKH, DOK6, EHBP1, EPHA3, EPHA6, EPS8, EYA2, FGF14, FOCAD, FOXP2, FRAS1, FRMPD4, GABRB3, GABRG3, GAD2, GALNTL6, GNG4, GPC6, GPR158, GRIA1, GRIA3, GRIK3, GRM5, GRM8, HDAC9, HS6ST2, KALRN, KCND2, KCNIP4, KCNJ6, LRCH1, LRRC7, LRRTM3, ME3, MEIS1, MEIS2, MRAP2, MYO16, NECAB1, NEGR1, NELL2, NMNAT2, NPFFR2, NRG1, NRP2, NRSN1, NRXN3, NYAP2, PAK3, PBX3, PCDH11X, PCDH11Y, PLCB4, PLD5, PPP3CA, RASGRP1, RBFOX1, RERG, RIMS2, RUNX1T1, SEMA5B, SEMA6D, SEZ6L, SHC3, SLC35F1, SLC35F4, SNTG1, SORCS1, ST8SIA6, STAC, STMN2, SUSD4, SV2C, SYT1, SYT16, TLL1, TMEM196, TSHZ1, UNC5D, VSNL1, VSTM2A, WIPF3, ZNF385D
Column: 41421_2022_506_MOESM3_ESM.xlsx-Human_signature_genes-Unnamed_34
Caption: cell types in the human, macaque, and mouse amygdala, respectively (Fig. 1e–g; Supplementary Fig. **S2**)  Supplementary Table S2

Genes (98): ADCY8, ADGRB3, AFF3, ALK, ANK1, ASTN2, ATRNL1, CA8, CALN1, CNTN4, CNTN5, CNTNAP2, CNTNAP3, CNTNAP3B, CNTNAP5, COL12A1, CRACD, CSMD2, DAB1, DAPK1, DLGAP1, DLGAP2, DNER, DPP10, EPB41L3, ERBB4, EYS, FAM110B, FAR2, FGF12, FGF13, FRMPD4, FSTL5, GABRA1, GABRG3, GALNTL6, GRIA1, GRIA4, GRIN2B, GRIP1, HCN1, HDAC9, INPP4B, KCNC1, KCNC2, LHFPL3, LHX6, LRRC4C, MCTP1, MDGA2, MEF2C, MTUS2, MYO16, MYO1B, NBEA, NRXN3, NXPH1, OSBPL3, PAM, PCLO, PDE4D, PKNOX2, PLCXD3, PLD5, PLXNA4, POLR3F, PTCHD4, RASGRF2, RBFOX1, RORA, RUNX2, RYR1, SCN1A, SDK1, SEPTIN11, SETBP1, SLC24A3, SLC4A10, SLC6A1, SYT1, TAFA2, TENM1, TENM4, THSD7A, TMEM132B, TMEM132C, TMEM132D, TMTC1, TOX, TRMT9B, TRPS1, TTC39B, UNC5D, VSTM2A, VWC2, ZNF385D, ZNF804A, ZNF804B
Column: 41421_2022_506_MOESM3_ESM.xlsx-Human_signature_genes-Unnamed_35
Caption: cell types in the human, macaque, and mouse amygdala, respectively (Fig. 1e–g; Supplementary Fig. **S2**)  Supplementary Table S2

Genes (96): ABCA1, ACACB, ACSS3, ADCY2, ADGRA3, ADGRV1, AHCYL1, ALDH1L1, ANGPTL4, AQP4, ARHGEF26, ARHGEF4, ASPH, ATP13A4, ATP1A2, BCL2, BCL6, BMPR1B, CACHD1, CDH20, CECR2, CNN3, CSGALNACT1, DPP10, DTNA, EFEMP1, EGLN3, ENTREP1, ETNPPL, FBXL7, FGF2, FNBP1, FOXO1, FYN, GLI3, GLIS3, GLUD1, GLUL, GNA14, GPC5, GPM6A, GRAMD2B, HIF3A, IRAG1, ITGB4, ITPKB, ITPR2, LIFR, LRIG1, MACF1, MAML2, MAPK4, MIEN1, MSI2, NFIA, NHSL1, NPAS3, NPL, OPHN1, PAMR1, PAPLN, PARD3, PARD3B, PDLIM5, PHF21B, PITPNC1, PLSCR4, PRDM16, PREX2, PRKCA, PTPRZ1, RANBP3L, RFX4, RHOBTB3, RORA, RYR3, SAMD4A, SASH1, SH3PXD2B, SLC14A1, SLC1A2, SLC1A3, SLC39A11, SLC4A4, SLC7A11, SORBS1, SOX6, SPARCL1, STON2, TCF7L2, TNIK, TPD52L1, TRPS1, WLS, YAP1, ZNRF3
Column: 41421_2022_506_MOESM3_ESM.xlsx-Human_signature_genes-Unnamed_36
Caption: cell types in the human, macaque, and mouse amygdala, respectively (Fig. 1e–g; Supplementary Fig. **S2**)  Supplementary Table S2

Genes (95): ABLIM2, ACTN2, ADAM9, ADAMTSL1, AGBL4, AHI1, AJAP1, ANKFN1, ANKRD34B, ANKS1B, ARHGAP6, BACH2, BCL11B, BRINP1, BTBD9, CALN1, CAMK2D, CDK14, CIT, CMIP, CTNNA2, DCDC1, DCLK1, DGKB, DGKG, ELAPOR1, EPB41L3, EPB41L4B, EXT2, FGF14, FOCAD, FREM2, GABRA2, GABRB3, GABRG1, GALNT17, GRID2, GRIK3, GRM7, GSG1L, HS6ST2, JAKMIP1, KALRN, KCNQ5, KIAA1549L, KLHL29, LONRF2, MACROD2, MAP2, MCF2L2, MRTFB, MTUS2, MYO16, MYT1L, NEK10, NELL1, NPAS2, NRP1, NYAP2, PDE1A, PDE7B, PENK, PGAP1, PLEKHA6, PLPPR4, PLPPR5, PLXNA4, PTK2B, PTPN5, PTPRN2, RAP1GAP, RBFOX1, RGS6, RIPOR2, RPS6KA2, SCG2, SEMA5A, SHANK2, SHC3, SLC35F3, SORCS1, SYT1, TENM1, THSD4, TIAM1, TMEM178B, TRMT9B, TRPC4, UBASH3B, UNC5D, VAT1L, XKR6, ZDBF2, ZFHX3, ZNF804A
Column: 41421_2022_506_MOESM3_ESM.xlsx-Human_signature_genes-Unnamed_37
Caption: cell types in the human, macaque, and mouse amygdala, respectively (Fig. 1e–g; Supplementary Fig. **S2**)  Supplementary Table S2

Genes (95): ADAMTS17, AFAP1L2, ANKRD44, APBB2, APCDD1, ARHGAP31, ARHGAP42, BCAN, BCAS1, C10orf90, CA10, CCDC50, CHD7, CHST11, COL11A1, COL9A1, CRB1, DCC, DGKG, DLG1, DNM3, DPP6, DSCAM, DSCAML1, EPN2, FRMD4B, FRMD5, FYN, GALNT13, GRID1, HIPK2, ITPR2, KANK1, KAT2B, KLF12, LHFPL3, LRMDA, LRRTM4, LUZP2, MAML2, MAP4K5, MARCHF1, MDGA2, MEGF11, MMP16, MPPED2, MYO5A, NAV1, NCKAP5, NFASC, NLGN1, NLGN4X, NOVA1, NXPH1, OPCML, OPHN1, P2RX7, PCDH15, PDZD2, PHACTR3, PHYHIPL, PID1, PIK3R1, PKP4, PLPP4, PLPPR1, POLR3E, PTPRJ, PTPRZ1, QKI, RAB31, RHBDL3, RIN2, SCD5, SEMA5A, SERINC5, SGK1, SH3D19, SLC44A1, SMOC1, SOX6, STK32A, TCF12, TCF7L2, TMEM163, TNK2, TNR, TNS3, TRIO, USP54, UST, VCAN, XYLT1, ZNF462, ZSWIM6
Column: 41421_2022_506_MOESM3_ESM.xlsx-Human_signature_genes-Unnamed_38
Caption: cell types in the human, macaque, and mouse amygdala, respectively (Fig. 1e–g; Supplementary Fig. **S2**)  Supplementary Table S2

Genes (92): ABCA10, AEBP2, ASTN2, CABLES1, CACNB4, CCSER1, CDH13, CFAP161, COL19A1, CRACD, CRTAC1, CTXND1, DCHS2, DLGAP1, DPP10, DPP6, EFNA5, EGFR, ELAVL2, EPB41L3, ERBB4, ETV1, FGF13, FRMD4A, GAD1, GAD2, GALNT14, GHR, GNAS, GRIA1, GRIA4, GRIP1, GRIP2, GRK3, IL1RAPL2, KAZN, KCNB2, KCNC2, KCNH7, KCTD16, KLF12, L3MBTL4, LARGE1, LGI1, LHX6, LSAMP, MTUS2, MYRFL, MYRIP, NBEA, NHS, NOS1AP, NRXN3, NTN4, NXPH1, OPCML, PAM, PCSK5, PDE3A, PDGFD, PIP5K1B, PLD5, PPM1L, PROX1, RAB3C, RAB3IP, RASAL2, RBFOX1, RBMS3, RGS17, RGS7, ROBO1, RPH3A, SCN7A, SETBP1, SLC24A3, SLC44A5, SLC4A10, SLC6A1, SNRPN, SNTG2, SOX6, SPAG16, SRRM4, ST8SIA4, TCF4, THSD7A, TIAM1, UNC5D, VWC2, ZMAT4, ZNF385D
Column: 41421_2022_506_MOESM3_ESM.xlsx-Human_signature_genes-Unnamed_39
Caption: cell types in the human, macaque, and mouse amygdala, respectively (Fig. 1e–g; Supplementary Fig. **S2**)  Supplementary Table S2

Genes (89): AGBL4, ALK, ANKRD30BL, ARPP21, ATP10A, BCL11A, BICC1, BMPER, BRINP3, C8orf34, CARMIL1, CDH12, CDH18, CDH6, CDHR3, CELF4, CFAP47, CHRM3, COL25A1, CUX1, CUX2, CYP27C1, DAB1, DCC, DCDC2C, DENND1B, ELAVL2, ELAVL4, EPHA5, EPHA7, GABRA5, GABRB3, GPC5, GPI, GRID2, GRM7, GSE1, HS3ST4, HTR2C, KCNB2, KCNJ3, KCNJ6, KIAA1217, KIAA1549L, KLHDC8A, LIN28B, MAML3, MCTP1, MEIS1, MRAP2, MYO16, NDST3, NHS, NRXN1, NXPH1, PAPPA2, PBX3, PCDH11Y, PHACTR2, PLEKHH2, POU6F2, PPM1E, PPP1R14C, PRLR, PTCHD4, PTPRQ, RALYL, RASAL2, RBM20, RERG, RIMS2, ROBO1, SCG2, SCN7A, SCN9A, SEMA3A, SEZ6L, SLC17A6, SLIT2, SMCO4, SNRPN, SORBS2, SORCS1, SORCS3, SSTR2, STAC, TMEM150C, TMTC1, TRPC4
Column: 41421_2022_506_MOESM3_ESM.xlsx-Human_signature_genes-Unnamed_40
Caption: cell types in the human, macaque, and mouse amygdala, respectively (Fig. 1e–g; Supplementary Fig. **S2**)  Supplementary Table S2

Genes (95): AGAP1, ANK2, ANK3, ANO4, APBB2, ARAP2, ATP8A1, BAZ2B, C10orf90, CLASP2, CLMN, CNOT11, CNP, CNTN1, COBL, CREB5, CTNNA3, CTNND2, DAAM2, DIP2B, DLG1, DNAJC6, DNM3, DOCK10, EDIL3, ELAPOR2, EMC10, ENPP2, ERBIN, EXOC6B, FCHSD2, FGFR2, FRMD4B, FRMD5, FRY, FRYL, FUT8, GAB1, HIPK2, IL1RAPL1, KANK1, KCNH8, LPAR1, LPGAT1, MAGI2, MAP4K5, MARCHF1, MBP, MDGA2, MOBP, MOG, MYO1D, NCOA7, NFASC, NLGN1, OPALIN, OSBPL1A, PALM2AKAP2, PCDH9, PDE4B, PDE8A, PHLDB1, PHLPP1, PIP4K2A, PKP4, PLEKHH1, PLP1, POLR2F, PPP2R2B, PSD3, PTK2, PTN, PTPRD, QKI, RNF220, SCD5, SEPTIN7, SH3D19, SH3GL3, SHTN1, SIK3, SLAIN1, SLC24A2, SLC44A1, ST18, TCF12, TMEM144, TRIM2, TTLL7, UGT8, UNC5C, ZBTB20, ZEB2, ZNF536, ZNF638
Column: 41421_2022_506_MOESM3_ESM.xlsx-Human_signature_genes-Unnamed_41
Caption: cell types in the human, macaque, and mouse amygdala, respectively (Fig. 1e–g; Supplementary Fig. **S2**)  Supplementary Table S2

Genes (97): ABCC4, ADAM28, ADAMTS17, AKAP13, ANKRD44, AOAH, APBB1IP, ARHGAP15, ARHGAP22, ARHGAP24, ARHGAP31, ATP8B4, CA10, CCDC50, CHD7, CHST11, COL11A1, CSF1R, CSGALNACT1, DENND3, DGKG, DISC1, DOCK2, DOCK8, DPP6, DSCAM, EPN2, ETV6, FKBP5, FMNL3, FOXN3, FOXP2, FYB1, GRIK1, HIF3A, HIP1, HS3ST4, IGSF21, INPP5D, ITGA8, ITPR2, KAT2B, KCNIP1, LDLRAD4, LHFPL2, LHFPL3, LRMDA, LRRC4C, LRRK2, LUZP2, MAML2, MEF2A, MEGF11, MERTK, MMP16, MPPED2, MYT1, NXPH1, OPCML, OPHN1, PALD1, PCDH15, PDE3B, PDZD2, PDZRN4, PLPP4, PLXDC2, PTPRC, PTPRE, PTPRZ1, RAB31, RBM47, RHBDF2, RIN2, RIN3, RUNX1, SEMA5A, SLC35F1, SLCO2B1, SMAP2, SMOC1, SORL1, SOX6, SRGAP2, SRGAP2B, ST6GAL1, STK32A, SYK, TBXAS1, TLR2, TMEM132C, TMEM163, TNR, TNS3, UST, VCAN, XYLT1
Column: 41421_2022_506_MOESM3_ESM.xlsx-Human_signature_genes-Unnamed_42
Caption: cell types in the human, macaque, and mouse amygdala, respectively (Fig. 1e–g; Supplementary Fig. **S2**)  Supplementary Table S2

Genes (96): AAK1, AFF2, ALK, ANK1, BCL11A, BCL11B, CBL, CCSER1, CDK5RAP1, CHODL, CHRM2, CMTM8, CRACD, CSMD2, CTTNBP2, DLGAP1, DLGAP2, EFNA5, ELAVL2, ENTREP2, EPB41L3, EPHA5, ERO1B, FARP1, GALNT14, GRIK2, GRIK3, GRIK4, GRIN3A, GRIP1, GSK3B, HDAC4, IQCJ-SCHIP1, KCNB2, KCNIP1, KCTD8, KLF12, LARGE1, LGI1, LHFPL3, LHX6, LRP8, MARCHF4, MDGA2, MPPED2, MTCL1, MYRIP, NALF1, NEGR1, NELL1, NHS, NMNAT2, NOS1, NPY, NTN1, NXPH1, NXPH2, OXR1, PAK3, PAM, PCDH7, PDE10A, PDE1A, PIP5K1B, PLCB4, PLCH1, PTPRM, PTPRN2, PTPRT, RAB3C, RIT2, ROBO1, RPH3A, SCAI, SCN9A, SETBP1, SLC24A3, SNRPN, SNTG2, SOX6, SRGAP1, SST, SYNPR, TACR1, TENM1, TENT5A, THSD4, TLL2, TOX, UNC13B, UNC5D, VAT1L, VSNL1, WIPF3, XKR4, ZNF385D
Column: 41421_2022_506_MOESM3_ESM.xlsx-Human_signature_genes-Unnamed_43
Caption: cell types in the human, macaque, and mouse amygdala, respectively (Fig. 1e–g; Supplementary Fig. **S2**)  Supplementary Table S2

Genes (84): ADAMTS19, ADAMTSL1, ADCY1, ADCY8, ANK1, ATP2C1, B3GAT2, B3GLCT, CA10, CACNA2D2, CARTPT, CDH18, CDH23, CDHR3, CHRM2, CORIN, CSRP2, CUX2, DACH2, DCC, DIRAS2, DLGAP1, ELAVL2, ESRRG, EYA4, FGF13, FRMD3, FRY, FSTL5, GALNTL6, GALR1, GLI3, GRM1, HDAC9, HTR2C, KCNC2, KIF26B, KIT, KLHL13, LHFPL3, LINGO2, LMO4, LRRN1, MAN1A1, MDGA1, MEIS1, MGAT4C, MN1, MOSMO, MYRIP, NDST4, NHS, NLGN4X, PAPPA2, PIP5K1B, PLA2R1, PLD5, PLXNA4, PRSS12, PTCHD4, PTDSS1, PTPRD, RBMS1, RELN, ROBO2, SEMA6D, SHISA6, SLC27A6, SORCS1, SRRM4, STAT4, STK32B, TENM1, TENM4, TFAP2C, TMEM132B, TMTC4, TNR, TRPC3, TSHZ1, TSPAN18, UNC13C, UNC5D, UST
Column: 41421_2022_506_MOESM3_ESM.xlsx-Human_signature_genes-Unnamed_44
Caption: cell types in the human, macaque, and mouse amygdala, respectively (Fig. 1e–g; Supplementary Fig. **S2**)  Supplementary Table S2

Genes (98): ABHD2, ADAMTS9, ARHGAP31, ARHGAP42, ATP13A4, BRINP3, C3orf70, CALD1, CCDC50, CHD7, CHST11, COBLL1, COL4A3, COL4A4, CPM, CRISPLD2, DCC, DGKG, DISC1, DLC1, DPP6, DSCAM, EBF1, EGFR, EPN2, EPS8, FMNL3, GRIK1, GRM8, HIF3A, HIP1, IGFBP7, ITGA8, ITIH5, ITPR2, KAT2B, KCNIP1, KHDRBS3, LAMA2, LAMA4, LDLRAD3, LHFPL3, LPP, LRRC4C, LRRN1, MEGF11, MMP16, MPPED2, MYT1, NAV1, NID1, NOL4, NRCAM, NTRK3, OPCML, OPHN1, PCBP3, PCDH15, PCMTD2, PDE7B, PDGFRA, PDGFRB, PDZD2, PDZRN4, POU6F2, PRRX1, PTH1R, PTPRG, PTPRZ1, RAB31, RHOJ, RNF152, SEMA5A, SGIP1, SLC19A1, SLC35F1, SLC6A12, SLC6A13, SMOC1, SNTG1, SORCS3, SOX6, STK32A, TACC2, TMEM132C, TNR, TNS1, TNS3, TRPC4, UST, VCAN, XYLT1, YBX3, ZDHHC14, ZEB1, ZFHX3, ZFPM2, ZNF462
Column: 41421_2022_506_MOESM3_ESM.xlsx-Human_signature_genes-Unnamed_45
Caption: cell types in the human, macaque, and mouse amygdala, respectively (Fig. 1e–g; Supplementary Fig. **S2**)  Supplementary Table S2

Genes (97): ABLIM1, ACACB, ACSBG1, ADD3, ADGRV1, ALDH1A1, ARHGEF4, ASB3, ATP13A4, ATP1A2, BMPR1B, CABLES1, CADM1, CARMIL1, CPE, CTNNA2, CTNND2, DST, DTNA, EFEMP1, EPHB1, ESRRG, ETNPPL, FARP1, FBXL7, FGD4, FGFR1, FMN2, FNBP1, FUT9, GABBR1, GABRB3, GLI3, GLIS3, GPC5, GPC6, GPM6A, GPM6B, GRAMD2B, GRM3, ITPKB, ITPR2, LRIG1, LSAMP, LUZP2, MACF1, MAML2, MAPK4, MFGE8, MMD2, MSI2, NCKAP5, NFIA, NHSL1, NKAIN3, NPAS3, NRXN1, NTM, NTRK2, OLFM2, OPHN1, PAQR8, PARD3, PARD3B, PDZRN4, PHLPP1, PITPNC1, PLCE1, PRDM16, PREX2, PRKCA, PRKG1, PRKN, PTPRZ1, QKI, RFX4, RGS20, SASH1, SFXN5, SH3RF1, SHROOM3, SLC15A2, SLC1A2, SLC1A3, SLC25A18, SLC4A4, SORBS1, SORCS2, SOX5, SPARCL1, SYNE1, TNIK, TRPS1, ZBTB20, ZHX2, ZHX3, ZNRF3
Column: 41421_2022_506_MOESM3_ESM.xlsx-Macaque_signature_genes-Unnamed_1
Caption: cell types in the human, macaque, and mouse amygdala, respectively (Fig. 1e–g; Supplementary Fig. **S2**)  Supplementary Table S2

Genes (96): ABCA8, AOPEP, ARAP2, ARHGAP23, ATP8A1, BCAS1, CD22, CDK19, CLASP2, CLMN, CNTN2, COBL, CTNNA3, DAAM2, DCC, DIP2B, DLC1, DLG1, DNM3, DOCK10, DOCK5, EDIL3, ELMO1, ENPP2, ERBIN, EXOC6B, FA2H, FMNL2, FNBP1, FRMD4B, FRMD5, FRYL, GAB1, GAB2, GNG7, GRM3, HIP1, HIPK2, IL1RAPL1, KCNH8, KIF13B, KIF1B, LPAR1, MAGI2, MAML2, MAN2A1, MAP7, MBP, MOG, MSANTD3-TMEFF1, PALM2AKAP2, PCDH9, PDE4B, PDE8A, PHLPP1, PIP4K2A, PLCL1, PLEKHH1, PLP1, PPP1R16B, PPP2R2B, PRUNE2, PTPRD, PTPRK, QDPR, QKI, RALYL, RASGRP3, RNF220, RTN4, SEPTIN7, SH3GL3, SHROOM4, SHTN1, SIK3, SLAIN1, SLC24A2, SLC25A13, SLC44A1, SNX29, SPOCK3, ST18, ST6GALNAC3, TCF12, TJP1, TMC7, TMEM131L, TMTC2, TTLL7, TTYH2, USP54, WWOX, ZBTB20, ZDHHC20, ZEB2, ZNF536
Column: 41421_2022_506_MOESM3_ESM.xlsx-Macaque_signature_genes-Unnamed_2
Caption: cell types in the human, macaque, and mouse amygdala, respectively (Fig. 1e–g; Supplementary Fig. **S2**)  Supplementary Table S2

Paper: PMC9929086 (part 2 of 11)
